Gene lists read by software from the paper's tables and supplementary files (Rummagene). Names were converted to human gene symbols, whatever the organism studied; row order is not kept.

Genes (1508): SEPTIN1, SLC47A2, PRIMA1, HOMER2, SAA1, TSPAN32, SMPD3, LY6D, RAP1GAP, MUC4, FST, KRT3, SCNN1D, ICAM4, ANKRD36B, OCIAD2, EYA2, CDSN, SDR9C7, MYL12B, FPR2, DUSP14, ARSJ, KRTDAP, EOMES, AGER, NOXO1, LRRC8E, APOE, BTN2A2, TNNI2, SLC7A8, PTPRC, VPREB3, EVI2B, FNDC4, PIK3C2G, DKK3, TREX2, MSR1, RFC4, KRT75, RAB33A, SLC24A3, DKK2, MILR1, RNF212, STX1A, KDM5B, TRAF3IP3, SLC25A53, TMEM163, NRBF2, SCN4B, THSD4, PRXL2A, PTX3, HSD17B2, LGI2, STAG3, ESYT3, CTSS, SLC16A1, SERPINB5, RTN1, LRRC59, CYP2E1, CAV2, SLC16A2, LIPK, FCRLA, CLEC2D, TESC, WFDC12, ABCB4, PARP15, ITGA4, CD3G, HAAO, PNMA3, BANK1, ZSCAN30, RAD9B, PPP1R14B, RAET1G, EVA1A, HLA-DPB1, NEDD1, LIFR, LHX2, CA12, SOX15, VIPR1, DENND1C, GFI1, TIFAB, SDK2, FGFBP1, IRX6, CXorf65, BTNL9, AJUBA, ASPRV1, PRAG1, ATF5, RAB38, COL21A1, DDIT4L, IL17REL, CARD11, TFPI2, SEC61G, PLA2G4D, PLA1A, PTPRO, GSDMC, PC, APOBEC3F, CAV1, SNX22, LCP1, OTOP3, CRACDL, RNF32, ARHGAP15, DHX32, NPTXR, CNGB1, CD19, KIF24, CROCC, ZNF683, FBP1, LCE3E, CD244, LGALS9B, TTLL7, RALGPS1, SPRR1A, RGS13, CERS3, NID1, KLK7, PATL2, CR2, PXDN, ZFPM2, OSM, HAS3, CRTAM, KLK8, NAV3, RARB, TFCP2L1, UCP2, PMEPA1, TESMIN, SPRR1B, TLX3, CYP4B1, CALB2, ADAMDEC1, SLC6A2, SPI1, EFNB3, PPM1M, ASRGL1, OXER1, CLIP3, CFAP44, GIMAP7, HK3, TUBA4A, CXCR6, RMI2, PROCR, GDPD2, CD226, PTPN6, EFNB2, NIBAN3, TUBB3, VTCN1, AMIGO2, L3MBTL4, FAM43A, IGFL1, MECOM, EVI2A, NIPAL4, SLA2, PIDD1, KRT14, CHI3L2, NRIP1, LYZ, PCDHGB7, CDC7, DCANP1, DOCK8, ATM, CTSH, EFNA3, CYP27C1, IL1R2, KCNS1, GAL3ST4, SFN, FAM171A1, GIMAP4, COL9A2, TMEM150C, TIPE2, DAAM1, CAVIN4, NPM3, SUSD3, NQO1, ANKRD44, TARP, CYP26B1, ARHGAP33, ZAP70, SQLE, DNMT3B, PLAC8, RAPGEF4, S100A7A, IL12RB1, SYNPO2L, CPAP, CEACAM19, MTMR8, GSTA4, DNAH1, GJB3, B4GALNT3, SP140, PID1, LIMA1, PSTPIP1, TASL, CCDC14, HLA-DOB, ATP6V0D2, DOK1, DCST2, CAMK1, VSIG8, TLR7, SIRPG, NDRG4, LAPTM5, PTPN22, HTR2B, ARHGEF33, KCNQ1, PPFIA1, SPRR2G, JAG1, RASEF, CD28, FLNC, STON2, SELPLG, ALOX5, TCF7, CR1, FCRL6, C1QTNF3, FCGR3B, IL2RB, DISP2, MFAP3L, CUL9, CLDN3, CD3D, FURIN, TIGIT, SELE, ARL17A, SAP25, ZFP3, NCF1, CD74, BPIFC, TESPA1, SLC7A5, GALNT18, RCSD1, TMEM63C, RDH12, AMY2B, PKP3, MEIS1, ABHD11, GPR137C, CEL, GATM, CCL20, CD276, RIPPLY3, SERPINE1, TNFSF15, ZNF780B, PCDHGA10, POU3F1, CPEB2, ARL4D, TAF7L, ZNF300, LDHC, MMP16, TLR9, TYROBP, TRAF3IP2, ME1, SLC8A1, SMTN, AKR1B15, MYLK4, DACT2, RABGEF1, SLC7A1, CSPG4, PCDHGC3, PYGL, FBLIM1, LMO4, RHBDL3, ADA2, KBTBD12, SLC22A3, LGALS7B, JAKMIP1, DCBLD1, SBK1, ABCA3, SMC1B, PRF1, IL21R, TEX15, HEYL, BTLA, CCNA1, AHNAK2, ARMH1, ELOVL4, PNMA8B, TCAP, SLC2A9, SLC51A, RUBCNL, SPON2, SCML2, NKPD1, S100A2, S100A12, SLC22A4, FAM81A, ITGA3, ARK2C, LILRB1, IGFL2, MYH2, TNFRSF12A, ZBTB32, ZNF559, PTGDS, SMOX, NOS2, RAB3B, NDEL1, P2RY10, ARHGAP9, LAMC2, MSMO1, CASP14, VCAM1, CD180, CFAP91, PLCB3, GALNT6, IL31RA, PLA2G4F, KLK10, GZMA, CYB5R1, UPP1, HAVCR2, PKIA, IVL, PLCB2, CYTIP, PPIF, RPS6KB2, IDO1, RYR3, CASQ2, LIPN, AIF1L, KLHL41, IMPA2, RAET1L, MARCO, IRF4, C18orf54, GPR174, COL4A4, PRRG1, KLF10, BLK, BTK, PPP1R3E, ZC3H12D, CHDH, PITX2, PHGDH, PARD3B, ACSL6, PNLIPRP3, TCHH, HLA-DQA2, CCHCR1, CCND1, HMGCR, VILL, PROCA1, MRPS17, APOBEC3G, SPIB, RFX5, SMPDL3B, PPARD, CACNA2D1, MMP3, GPSM1, GUCY2C, AJM1, MRGPRX3, LRP12, CTTN, CCR7, DMD, RAB3D, HLTF, ZNF114, PKDCC, UNC93A, RUNDC3A, LTO1, KCNE3, IL22RA2, PDE6B, NOCT, PTK7, HACD1, XG, ATP2C2, TNS4, FFAR2, AKAP5, TMC7, ALOX12B, ABCA2, APBB1IP, FAM25A, CEACAM4, EHD2, CD8A, NUPR1, PDCD1, CTSW, RAB11FIP5, CHIT1, LMF1, HSPB7, SASH3, PIWIL4, KIF3C, ICAM3, MAP7D2, SLC3A2, ILDR1, ERMN, DKK1, MYO1H, CDH13, CILP, MLLT11, HEPHL1, IPCEF1, SLC27A4, IL11, ADARB2, ALDH1L1, SLC35E4, F12, LTB4R2, CD200, GZMH, DSC2, AMMECR1, CD27, ADGRL1, SYNE1, EPN3, CDKN2C, JAK3, RTL5, SYK, DBH, RAB37, ADGRG5, ZNF541, MGAM, DDX21, KRT6B, PIK3AP1, MT1E, SLC12A7, PAQR5, ATP8A1, BRICD5, PTPN18, KRT9, SPIRE1, MYO5A, TLR10, FBXO45, ENPP2, HOXC6, TUFT1, REEP6, BDKRB1, CXCL8, CDR2L, RDH16, LCE1F, POU6F1, SLC6A15, KATNAL2, IRAG2, ISYNA1, TENM1, FCRL5, RASGRP3, TFAP2A, GLT1D1, MDK, BATF, HIGD1A, TJP3, DOCK10, TUBB2A, TMEM71, LEMD1, CXCR5, CD83, MYO10, CD247, C5, MAMDC4, CDKN2A, CYFIP2, ASB16, SYT8, FXYD6, PTPRCAP, TMEM255A, MEAK7, MMP13, SLC5A10, STC1, S100A16, KNTC1, FOSL1, ABTB2, FCAR, DNAAF3, SLFN13, CCR5, KLK9, UGDH, ATP2A1, NACAD, PLA2G2F, PRSS23, ACTA1, SLC25A45, CREB5, UBXN11, ALDH3B2, EXOC6B, PRR5L, GRIN2C, MPHOSPH6, DEPP1, SUSD4, ALPK2, ITGA2B, DYNC1I1, HMGA2, BNIP3, LCK, PTPRZ1, NLRC3, TPPP3, PARVG, IL36RN, PLEKHO1, CETP, TNFRSF14, DSG1, OLR1, TRIM59, SLFN12L, ZCCHC18, N4BP2L1, SEMA3C, PIK3R6, CLTB, TCF19, ENDOD1, CRLF1, SERPINE2, SLC15A1, FLRT2, DPF1, SPRR2F, WFDC5, AFAP1L1, TMEM176B, FOXP3, LIME1, LYPD5, NUGGC, MMP1, DMKN, RINL, EVL, MOSPD1, LYPD6B, MICALL1, TNFRSF9, KEL, DES, NCKAP5, IL1B, ARSI, IRF8, PAX5, RALBP1, TENT5B, MCOLN2, PPM1H, PGCKA1, HCLS1, TRPM2, KCND3, TNFRSF13C, POLR3G, SLC25A35, KRT6C, CST7, KCNJ10, IRS1, LYPD6, FCRL4, TBX21, CBS, SCML4, KLF2, GPR18, OGG1, ACOT7, EPHB4, TCN1, TRPV2, CYP4F22, LY75, AFF3, KIRREL1, TSPAN10, AJAP1, ENKUR, DNAH17, AOAH, MASP1, CYP39A1, TGFBI, CXCR2, CXCL5, ETV4, LIPG, G0S2, ZBTB18, RCOR1, TRAF1, WNK2, C7, POU2AF3, SCIN, TUBB6, TRAF5, TNFRSF13B, ADGRG2, SKAP1, TNFRSF17, COL5A3, SIMC1, ABCG4, HOXC13, C2CD4B, GIMAP1, KRT19, NRG1, ITGAL, TCN2, GPC2, TCEAL9, PVRIG, ZNF347, SLC39A2, TNFSF4, ZNF717, GNGT2, SELENBP1, CDK6, BPIFB1, MB, BMPR1B, HCST, IL11RA, BBOX1, NRIP3, ALDH1A1, INHBB, CYP11A1, FUZ, CCDC191, RORB, NEFM, PI15, MAP4K4, MXD3, TNIK, FCRL1, KRT34, MN1, SYNGR3, ADAM22, SESN3, CD6, SBSN, PCED1B, COL10A1, NT5C3A, CCT6A, GGA2, GNPNAT1, FERMT1, SERPINB7, CXCL1, PTGER3, PLCD3, GJB6, ERO1B, FCRL3, GSDMA, SCAI, FAM222A, TENM2, SCIMP, IGFN1, TNNI1, PVR, GZMM, SLC7A11, BCL2, RGS9, CD8B, IGFLR1, MYO3A, MMP9, LAIR1, LIMD2, IMMP1L, IGLON5, CA2, CCDC9B, CALHM6, ITGA6, ULBP3, NEFH, SPRR2D, NCAM1, SLAMF1, BNC1, CTSZ, ANXA2R, RGS20, GPR153, IKZF3, CLCA2, KLK12, EXT1, NSG1, FAM110C, KPRP, MSX2, BIRC3, CD53, NT5E, FAM184A, RASGRP2, RANBP17, AKR1B10, SHISAL1, PASK, APCDD1L, FSTL3, KCNB2, PROK2, PRDM15, ENTPD7, TFEC, KIF13A, AKNA, TRPV6, RTKN, CFAP263, COL4A6, PAQR8, SPIN3, FCMR, MYB, CNTLN, CSF2, ZFR2, WFDC1, DNAH8, NMNAT3, GZMK, USP2, NEDD4, FKBP9, IL1RAP, MPP2, CD22, NKG7, LYPD3, KRT15, CDK5R1, NRIP2, SLC7A7, MUC22, ATP2A3, FSCN1, CRCT1, PLIN2, COL4A1, SACK1E, CMTM7, PLPPR2, KRT6A, DSC1, ABLIM2, CXCL14, CPS1, C14orf39, CHI3L1, HSH2D, CENPW, SAMD5, PRNP, PGLYRP4, RAB26, HOMER3, SNX20, HVCN1, ARRDC4, CD72, ITGAM, SHANK2, ZBED2, HMOX2, TBC1D10C, ASB2, HAL, PLEK2, APBB2, KRT10, MYBPC2, BRME1, INHBA, FHL1, SVIP, NPTX2, CCDC141, SLFN11, ELOVL1, RNF222, ARHGEF39, NCF4, DUSP6, SLC10A6, APOBEC3H, TUBA1C, RRAS2, ITGAX, MELTF, IL4I1, WDR97, FHL2, ARHGAP45, VEGFC, MGAT4A, MAP4K1, HENMT1, CMKLR2, VAMP1, LAT2, CARMIL2, PLCL2, ODC1, PAX6, FERMT3, RIBC2, SARDH, CHGB, SHC1, ARHGAP30, HSPA12A, CDH3, MAP2K6, FADD, LY86, GRAP2, CD48, PIM2, SCN3B, TSPAN11, ZNF831, EDN2, LCE3D, PPP1R14C, ADAM28, HAS2, MYL1, STEAP4, CD37, GBP4, GALNT12, NOS1, NGEF, RCAN1, ENO2, IGHMBP2, CIITA, ACAP1, IL17RB, KCNK7, INPP1, CCN6, CXCR3, SNAI2, DEFB4A, FEZ1, ENPP4, CBX7, ITGAE, COL13A1, PEG3, MCMDC2, KCNK6, LYL1, RHOD, ACP7, PRR9, FAM111B, FCRL2, COL17A1, GAB3, SAXO6, OTUB2, PRSS3, ANO1, GTSF1, FCHSD1, SLC6A11, LGALS9, IGSF6, GJA1, LHX1, TMEM79, IL22RA1, SULT2B1, IL36B, F2RL3, RNF150, SPINK6, PPP2R2C, P2RX5, ACBD7, FADS2, TOX, PAPPA, GKAP1, NEURL1, EBF4, CNTN4, UBASH3A, SCML1, GCSAM, KCNMB3, APOC1, F3, FGD2, SEMA6A, TPD52L1, SYCE2, C21orf58, RPS6KA4, GRAMD2A, CITED4, TMEM119, SRGAP3, KRT1, RIMS2, AMH, EAF2, HCN2, FLG2, NKX2-3, BDKRB2, SPATA13, CTNNBIP1, ZCWPW1, MYC, CST6, SYNE4, IDUA, ZNF789, SPRR2E, ARHGEF26, SAA2, CCDC3, KCNG3, MEI1, KCNJ5, KLRB1, CRABP2, CKM, MTARC1, PRKCB, MDFI, GSDMB, KLF7, PNP, SPRR2B, TMEM200A, SEPTIN6, SLITRK6, CORO1A, CRISP3, TDRD9, LARGE2, CPNE5, ZNF879, HMGN5, CPT1A, PNPLA1, HOMER1, NEB, BAIAP2L2, PRAM1, FJX1, TBX1, CXCR1, CPA4, KANK1, ZFHX2, NUP210, TNFAIP1, DPT, LAMB3, CRYGS, TRPV3, UGT8, SOWAHC, SIGIRR, PODXL2, EID3, LYNX1, IKZF2, CD79A, ZNF667, ARHGAP4, ROBO4, IL32, PTPN7, OSBP2, DOCK6, TLN2, AKAP6, TNNT1, LAT, TNFSF11, NR1H3, PXYLP1, KLRG1, SIDT1, AGPAT4, SLC52A1, ADAMTS15, ATP6V1C2, ZNF367, KLK14, EPHX2, KRT16, SACK1G, CARD10, TLCD4, IL24, CYP4X1, IGFBP6, PYGM, KRT17, CD3E, NCKAP1L, SLC2A5, UPB1, CBFA2T2, ZNF214, CD2, SPRR4, CRACD, C20orf96, HSPB3, CD40LG, COL4A3, SLAMF8, MYO7A, FUCA1, KLHL31, LDB3, TP53AIP1, STOX1, UCHL3, EEF1A2, DNER, PALMD, NR3C2, PLIN5, MMP10, SIM2, SACK1B, RIC3, FTL, PGLYRP3, GMFG, FBN2, PGGHG, PLAU, MYEF2, DNAH11, LTBP1, ARC, RASAL3, MRPL21, COLQ, AHRR, IQCB1, USP43, CCL5, HS3ST3A1, PCDHGC5, DUSP7, ABCA12, CNFN, NRXN3, SLC6A14, SH2D5, ATP1A3, LGALS9C, LGALSL, GRIN2A, SLC13A5, AFAP1L2, ZYG11A, C11orf21, CD7, TMC8, GPAT2, TMSB15A, FAM78A, FPR1, TLL1, SLC29A3, EFCAB13, FLT3LG, CDH23, HTR7, SYCP2, KCNJ12, MYO1B, SSTR2, CRYAB, ATF7IP2, CDA, MYOM3, LOC728743, ETV1, YPEL1, LILRB4, NELL2, ABI3, EPHB3, WAS, PYHIN1, RNF207, E2F1, SOX30, SLC25A29, EXOC3L4, ATG9B, ITGB4, BEND5, MYBPC1, HLA-DMB, BIN2, CBLN2, NIPAL1, TRAT1, CTSV, EBPL, EFNB1, NCR3, EPGN, EREG, RIN1, CMKLR1, MEFV, GALM, TRANK1, ARHGAP25, APOBEC3D, PTGER4, NAALADL2, TDRD10, MMP17, CXCR4, CDHR1, TPCN2, ENDOU, EPB41L4B, GCNT2, TMEM176A, HLA-DOA, CD79B, POU2AF1, ZNF620, TNC, HTRA4, SPN, FNDC10, ZMAT1, ACTN2, FANCD2, KLK5, TWIST2, CYBB, APCDD1, GOLGA7B, MAPK6, POPDC3, FDCSP, PCDHGB2, KLK11, EML1, IL2RG, PCLO, SLPI, SLURP1, KLHL35, C16orf54, S100A1, WIPF3, SLC35F3, TMEM156, INTS6L, F2RL2, SLN, LAD1, CRIM1, LTB, PGBD5, PNPLA7, MAP2, PCSK1, FUT1, SH2D1A, ANXA8L1, IKZF1, EFR3B, MATK, PABPC4L, CNTD1, LAMC3, TMEM44, TTLL11, FABP5, DMRTA2, KLF12, GLS2, YBX2, PTHLH, ITPRID2, FASLG, PARM1, SPTLC3, KIF21B, CHRM3, WDFY4, VSIG10L, DOK3, S100A7, ICOSLG, P4HTM, SLC14A1, PLK2, SMCO4, GPSM3, HLA-DQB1, SLAMF6, ADHFE1, ARNT2, DLX1, TCP11, ACSS1, FAM221A, ZBED3, SPRY4, KCNJ15, MAP7D3, LCE3A, SACK1H, CYP4Z1, TNNT3, SCAND3, SRL, PERP, DOCK2, TRIM45, SEC14L2, ALOXE3, ENAH, LY9, IL16, LTA, ARHGEF6, LGALS2, TGM1, MGAT3, SLAMF7, SLC39A6, FLRT3, GJB2, MME, IL10RA, CLGN, DLX3, RNF128, ACTN1, ARHGDIB, PSORS1C2, ITPRIPL1, WNT10B, RIMS3, TCL1A, HLA-DMA, ATP6V0E2, BCL2L14, DNAJC6, HMGCS1, PRODH, CPEB1, HS3ST4, SPOCK2, FANCL, PSIP1, GIMAP2, SPP1, AKAP19, PLA2G4E, CD96, ZDHHC2, DNMBP, ATP1A2, CDC42EP2, ZNF671, TMEM86A, CYB5R2, OLFM2, CACNA1F, HMSD, PLA2G2D, CD4, GABRP, PLXNA4, RAB42, THSD1, SV2B, GNAI1, RBP5, SEC31B, FAM89A, MAP3K20, MCM2, EGFR, ZIC2, MT2A, TNFRSF4, PPM1K, ZSCAN31, ZNF382, SPRR2A, SLC39A14, ITGB7, MS4A1, B4GALT6, CORO6, ADGRG3, ST6GAL2, EDNRA, GAD1, CACNA1D, ISM1, WNK3, SCG5, KLC3, VAV1, ZNF208, INPP5D, CFAP251, LAG3, SPTSSA, ABCD2, DHCR7, MYOZ1, SIGLEC7, CD300LF, CLDN17, ZNF540, MICAL2, WIPF1, AZGP1, IL15, THEMIS, TGFA, CCR6, PPP1R16B, SIT1, RHOH, AKR1C2, IRX2, CCDC86, CD5, PLS3, LAMA3, F2RL1, SACK1A, TNFRSF8, AKAP7, ZDHHC9, COL27A1, QSOX1, TSPOAP1, PHLDB2, KMO, AKR1E2, MAP7D1, CD52, SLC60A1, POU2F2, CYP27A1, STAP1, SLC20A2, ARHGAP26, ACTC1, CAND2, IFFO2, CENPK, HIF1A, MFSD2A, CBARP, CD84, SAMD3, PKP1, DTHD1, FMNL1, HNRNPU, ITGB2, TPBG, JUP, UBA7, SLC46A3
Column: oncotarget-07-56781-s002.xlsx-Sheet1-Supplementary_Table_S1_A_list_of_differentially_expressed_genes_between_HPV_and_HPV_-_tumors_identified_by_RNA-Seq_analysis
Caption: significantly differentially expressed (q-value <0.05) between the HPV(+) and HPV(−) tumors (Figure 3A and **Supplementary Table S1**)

Genes (64): PTGDS, HOPX, ZBTB16, S1PR5, IL12RB2, KLRF1, YPEL1, IVNS1ABP, SPON2, PDZD4, PLEKHF1, CX3CR1, KIR2DL2, SH2D1B, FASLG, PDGFRB, ADAMTS1, KLRC3, CCL3, LAIR2, LIM2, TKTL1, FEZ1, PTGDR, SPTSSB, NCAM1, KIR2DL1, KLRD1, GOLGA8T, PDGFD, FGFBP2, ASCL2, AKR1C3, KIR2DL3, IGFBP7, CD160, MYOM2, CMKLR1, NCR1, CLIC3, KIR2DS5, CHST12, KIR3DL2, PRSS23, LDB2, COLQ, TGFBR1, CD247, BNC2, KIR3DL1, GK5, ARK2C, KIR2DL4, OSBPL5, SGSM1, CD244, KIR2DS1, TSPOAP1, KIR3DL3, LINGO2, GZMB, TTC38, COL13A1, NMUR1
Column: oncotarget-07-56781-s007.xlsx-Sheet1-Unnamed_1
Caption: in Supplementary Figure S1A, B and C respectively. FAIME analysis uses gene expression biomarkers (**Supplementary Table S6**)

Genes (70): GALT, AQP3, SORL1, KLRK1, ZAP70, FYN, SH2D1A, LCK, ICOS, RBMS1, RORA, RASGRP1, MAN1C1, PRKCA, IL7R, MYBL1, RGS10, ITGA6, PIK3R1, TNFRSF25, CD2, IFITM1, SELPLG, STAT4, CD6, FLT3LG, AAK1, TRAT1, PLAAT4, LEF1, CTSW, ITPKB, TIAM1, TXK, FYB1, CD28, UPP1, APBA2, DNAJB1, LPIN2, CD3D, BCL11B, SEMA4D, SPOCK2, SATB1, TNFAIP3, SYNE2, IL6ST, MAL, CD3G, CD3E, CCND2, ITK, INPP4B, LEPROTL1, PRKCQ, FHIT, TCF7, GBP2, INPP4A, GZMK, CDC25B, NELL2, GBP1, LCP2, KLRB1, GATA3, TACC3, DPP4, GPSM3
Column: oncotarget-07-56781-s007.xlsx-Sheet1-Unnamed_2
Caption: in Supplementary Figure S1A, B and C respectively. FAIME analysis uses gene expression biomarkers (**Supplementary Table S6**)

Genes (9): IL2RB, DKK3, TBX21, CST7, PRF1, CD8B, ADRB2, GZMH, CD8A
Column: oncotarget-07-56781-s007.xlsx-Sheet1-Unnamed_3
Caption: in Supplementary Figure S1A, B and C respectively. FAIME analysis uses gene expression biomarkers (**Supplementary Table S6**)

Paper: PMC5302866
